Gene lists read by software from the paper's tables and supplementary files (Rummagene). Names were converted to human gene symbols, whatever the organism studied; row order is not kept.

Genes (68): HSF1, KCNK17, KPNA2, RPS26, SLC27A5, DDC, GPC1, GP1BA, FAM20A, UBE2I, BMPR2, NDUFB5, CLASP2, ASIC1, PPP3CA, RAB2A, OBP2B, ERAP1, CFH, CHMP1B, ZRANB3, PHF1, ALDH7A1, PSMD13, SNRPD1, UGT2B7, GTF2B, IST1, NIPA1, SNRPE, AKR1B10, TERF2IP, MAPT, ERBB2, TNFRSF13C, IHH, NR1H4, GRB7, MX1, SLC4A4, EIF2B1, UGT1A3, HLA-DRB1, RPS6KA3, KCNQ1, KCNK16, YWHAH, CFB, PSMC2, PTPN11, SNRPB, CNNM2, COPB1, KCNK1, FABP6, AHSG, TRPM1, NIPAL1, EPHB4, NIPAL4, NDUFV1, RARA, RBM6, PDPK1, HEXA, GNPNAT1, ITGB7, RPSA
Column: 42979_2023_Article_1685.nxml--Protein_name
Caption: the seven network except BA.1.1.259 has an average node degree greater than 1. The **3**  Centrality measure and some important score of 68 Omicron proteinAHSGAKR1B10ALDH7A1ASIC1BMPR2CFBCFHCHMP1BCLASP2CNNM2COPB1DDCEIF2B1EPHB4ERAP1ERBB2FABP6FAM20AGNPNAT1GP1BAGPC1GRB7GTF2BHEXAHLA-DRB1HSF1IHHIST1ITGB7KCNK1KCNK16KCNK17KCNQ1KPNA2MAPTMX1NDUFB5NDUFV1NIPA1NIPAL1NIPAL4NR1H4OBP2BPDPK1PHF1PPP3CAPSMC2PSMD13PTPN11RAB2ARARARBM6RPS26RPS6KA3RPSASLC27A5SLC4A4SNRPBSNRPD1SNRPETERF2IPTNFRSF13CTRPM1UBE2IUGT1A3UGT2B7YWHAHZRANB3

Paper: PMC10062270
